Paper: PMC4227549
Source: Rummagene, which extracts columns of genes from supplementary tables. Genes are given as human symbols even where the study used another organism, and not in the table's order.

Column: pr5002516.nxml--proteins_of_interest
Caption: for one uniquely identified peptide and integrated the IPA connect tool to identify any Plk**1**  Proteins Quantified with Greater than Two-Fold Changes with Unique Peptides, Frames, Hits, and Normalized Ratio ListedageneLDHBPPP6R2PSMA3FBLSNRPD3TKTGOT2HNRNPCLDHAAHCYRPL10AMDH1GPIPSMB2JAKMIP2HSPA9PHC1
Genes (17): AHCY FBL GOT2 GPI HNRNPC HSPA9 JAKMIP2 LDHA LDHB MDH1 PHC1 PPP6R2 PSMA3 PSMB2 RPL10A SNRPD3 TKT
